Paper: PMC12664374
Gene lists read by software from the paper's tables and supplementary files (Rummagene). Names were converted to human gene symbols, whatever the organism studied; row order is not kept.

Column: main.nxml-Table_2-Gene
Genes (10): ACOX1, APOA1, ELOVL6, FABP4, FASN, IGF1, KLF2, LPL, PCNA, PLIN1
